Paper: PMC11227401
Source: Rummagene, which extracts columns of genes from supplementary tables. Genes are given as human symbols even where the study used another organism, and not in the table's order.

Column: v319.xml-Table_2-Probe_Name
Genes (6): BMP4 COL2A1 FGF8 MYOG SCX SHH
